Paper: PMC12589586
Source: Rummagene, which extracts columns of genes from supplementary tables. Genes are given as human symbols even where the study used another organism, and not in the table's order.

Column: 41467_2025_64682_MOESM3_ESM.xlsx-Sheet1-Unnamed_0
Genes (117): AJUBA, PAWR, TXNRD2, EXOSC9, GALNT18, DEPDC1, DKK1, FST, SLC7A11, ERCC2, AURKB, KNTC1, SHOC1, GADD45B, NPR3, STMN1, PRPS2, P2RY1, DIAPH3, DEPP1, ZNF726, HMGB2, ELOVL2, KIF2C, SLC27A5, RFC3, CDK1, CENPF, SNAPC1, AFAP1L1, VSTM1, SH2D5, ESM1, NUAK2, PARP2, RUMY3, ADAMTS6, RGS7, CDH4, CEP72, PDE1C, KIF18B, CTNNAL1, GJC1, ELF3, ANO2, RAB3B, KISS1, ETS1, HES7, RTTN, MAP3K8, C1orf116, SGO2, CIT, JDP2, BMP6, PEAR1, PIGL, TUB, UGCG, TXNRD1, CDCA7, GPR19, EDN1, CCN1, RRM1, HHIP, POLA2, RAD51B, MELK, HAUS8, PTPRR, CCBE1, CPED1, TK1, NUF2, ANKRD1, NDRG1, CENPE, PROSER2, OLIG2, WWC1, CDCA7L, FRMD6, JPH1, OGFRL1, MCTP1, KIF23, CRIM1, UCK2, HK2, MKI67, CTAG1A, SGO1, MDC1, RBM24, SLC8A1, DGKH, XIRP2, HRK, ST6GALNAC5, SLC1A4, LRRC2, CDKN3, SPC24, DDIT4, MTHFD1L, WWTR1, ALG10, KNSTRN, MB21D2, RAD18, CDCA2, CCN2, PSAT1, FGF21

Column: 41467_2025_64682_MOESM3_ESM.xlsx-Sheet1-Supplementary_Table_1
Genes (10): HAPLN1, JDP2, TMEM130, PDE8B, YAP1, RPS6KA2, MEX3B, ZC3H6, SLC2A12, SLC1A4

Column: 41467_2025_64682_MOESM3_ESM.xlsx-Sheet1-Unnamed_2
Genes (250): ITGB3, RBM47, ZSWIM3, PIK3R3, COL7A1, PLCXD3, BFSP1, KCNJ2, CCR1, ARSA, SAMD3, NCF2, GRIK2, SELPLG, STK31, TSC22D1, NEK11, CLTCL1, VCAN, SORL1, ITGB4, MMP19, COXFA4L3, RIPOR2, TSPAN9, TMEM229B, PLEKHA6, FAM222A, COPZ2, CEACAM19, CCDC62, NIPAL2, INKA2, EPHA4, DAPK1, NRXN1, IFT27, DUSP4, CYBRD1, ARHGAP31, ARHGEF3, SETBP1, NR1H3, PTPRQ, LYPD3, TGFBR2, UBTD1, INAVA, SYT12, RP1L1, ABCA1, NPY4R, RIPK4, LAMB3, GOLGA7B, FLRT2, DNER, ADAM23, SDC3, DNAH12, NFATC2, CORO2B, CYTH4, TMC1, SLC25A45, ICOSLG, PTGS1, NDST3, FGF11, HIVEP3, CELSR3, ERMAP, TMCC3, TIMP2, SALL1, JAZF1, SLC37A2, WFDC3, DNAAF11, SYNJ2, COL17A1, H4C8, ADAM19, QPCT, PDE7B, CYP26B1, STC1, GSN, FN1, IDUA, TMEM270, MDK, PAPPA, IGFBP7, CNIH3, SACK1A, BMPER, ANGPTL2, ACSL5, HTRA1, PCSK1, PTPN21, FAM131B, FBN1, BMP4, EFNB2, HAS2, RAB27B, ESAM, ARL4C, CCR3, GAS2L1, PLB1, LAPTM5, JAKMIP2, ITGA1, CFH, ST14, PMEPA1, STAT4, GAP43, DOP1B, MEI1, PLLP, COL9A2, TRIB1, TMTC1, NREP, LAMA3, RASD2, RHBDF1, COL24A1, PAX8, ITGA2, DCLK1, FGF1, LGR6, TENM4, PLPP3, RGL1, GALNT5, ENC1, COL5A2, ABCC3, SUSD2, FBXL17, CAMK1G, MFGE8, GLIPR1, HGSNAT, EPHB6, SIGLEC15, LTBP1, RHOU, IGFBP6, IGFBP5, SLC4A3, ADAMTS15, PRLR, PAQR8, PGAP3, IDNK, CDC42BPG, SNAP25, SERPINB2, SERPINA1, FER1L6, CTSO, ANK1, THBS3, SCN9A, LRMDA, ST3GAL5, KLRK1, ABCD2, KCNJ15, CPE, SHH, CELSR2, PCDH7, PRUNE2, PADI1, SULF2, PTCHD4, SLC12A8, ADAMTS5, PITPNM2, ATP2B4, SLITRK6, RASSF8, BMP8B, GPX3, ANXA10, ELFN2, SLC14A2, GPR137, CASS4, OLFML2A, PPEF1, TAGLN, KLHL4, EBF1, TNFSF4, TECTA, PLSCR4, TRIOBP, PLXNA4, KCNIP4, IRS1, EGR2, LIMK1, PLXNA2, HEXIM1, TGFA, TMEM200A, WNT16, PRICKLE2, CSMD2, ZMAT4, CRISPLD2, LBH, SNAI2, CLU, SDC2, SIPA1L2, SHROOM2, KAT2B, CPQ, PTHLH, HLA-DMB, MDGA1, LFNG, NRP1, KIAA0825, CFAP206, NT5E, BTBD9, KSR1, TRPM8, HPCAL1, CACNA2D1, NCKAP5, HHIPL2, BMERB1, NR2F1, TRIB2, SLC45A1, CDH11, EDIL3, EMC10

Column: 41467_2025_64682_MOESM3_ESM.xlsx-Sheet1-Unnamed_3
Genes (19): NDP, ESM1, VIT, BEST3, RELN, RP1, SERPINB2, COL17A1, IL1A, FAM222A, COL4A6, BMPER, MPP4, MMP1, ANXA10, PCDH9, CXCL8, MMP3, ARL14

Column: 41467_2025_64682_MOESM6_ESM.xlsx-Fig_8I-Unnamed_0
Genes (5): GNE, LTF, CFD, AMACR, NFASC
